Paper: PMC12815755
Source: Rummagene, which extracts columns of genes from supplementary tables. Genes are given as human symbols even where the study used another organism, and not in the table's order.

Column: fcimb-15-1673931.nxml-Table_3-Gene_id
Genes (20): ANKRD1 B3GALT2 CLDN11 COL15A1 CXCL12 DKK1 FRAS1 HMGCS1 IRS2 LOC102724560 NKD1 PENK PLAU PLPP3 SAA1 SHISA9 SLC14A1 TGFBI TMEM97 USP53

Column: fcimb-15-1673931.nxml-Table_4-Target
Genes (12): ALPL BGLAP COL15A1 COL1A1 CXCL12 DKK1 FRAS1 NKD1 PLAU RUNX2 SAA1 TGFBI
